Source: Rummagene, which extracts columns of genes from supplementary tables. Genes are given as human symbols even where the study used another organism, and not in the table's order.

Genes (13): ACTB ASCL1 BOLL CCDC181 EPB41L3 GFRA1 JAM3 PAX1 PCDHA13 SORCS1 SOX1 TAFA4 ZIC1
Column: 13027_2023_555_MOESM1_ESM.docx-0-Gene
Caption: the ABI 7500 system. PCRs were conducted with 5 μL of real-time PCR mix, **1**  Additional file 1: Table S1. Primer sequence of 16 candidate methylation genes. Table S2. Sensitivity, specificity, and cut-off of candidate gene DNA methylation markers differentiated between CIN2- and CIN3+ detection. Fig. S1. Sixteen genes methylation positivity in cervical scrapings (n = 82). The distribution of the methylation positivity of the 16 candidate markers in ≤CIN1, CIN2, CIN3, and CC group. Table S3. Sensitivity and specificity of cytology and DNA methylation for detecting CIN3+ in hrHPV-positive women. Fig. S2. SOX1m analysis in the Chinese cohort

Genes (13): ASCL1 BOLL CCDC181 EPB41L3 GFRA1 JAM3 PAX1 PCDHA13 SORCS1 SOX1 SST TAFA4 ZIC1
Column: 13027_2023_555_MOESM1_ESM.docx-1-Gene

Paper: PMC10687787
